Paper: PMC12623727
Source: Rummagene, which extracts columns of genes from supplementary tables. Genes are given as human symbols even where the study used another organism, and not in the table's order.

Column: 41538_2025_593_MOESM1_ESM.pdf-3-1
Genes (8): ACTB, IFIH1, IFITM1, IFNA16, IFNAR2, IL22RA2, IL2RG, MX1

Column: 41538_2025_593_MOESM1_ESM.pdf-3-2
Genes (8): B2M, CNTFR, F3, IFIT3, IL12B, IL20RA, IL7R, IRGM

Column: 41538_2025_593_MOESM1_ESM.pdf-3-3
Genes (8): GAPDH, IFI44L, IFNG, IFRD2, IL5RA, IL9R, IRF6, TTN

Column: 41538_2025_593_MOESM1_ESM.pdf-3-4
Genes (8): GUSB, IFNA4, IFNAR1, IFNK, IFNW1, IL6R, PYHIN1, SP110

Column: 41538_2025_593_MOESM1_ESM.pdf-3-5
Genes (8): ADAR, HPRT1, IFI16, IFIT2, IFNA8, IFNGR1, IL4R, IRF8

Column: 41538_2025_593_MOESM1_ESM.pdf-3-6
Genes (8): IFI30, IFNE, IFRD1, IL15, IL3RA, IRF1, IRF3, PPIA

Column: 41538_2025_593_MOESM1_ESM.pdf-3-7
Genes (8): CSF2RA, CXCL10, IFIT1, IFNL1, IRF2BP1, IRF4, PSME1, RPL13A

Column: 41538_2025_593_MOESM1_ESM.pdf-3-8
Genes (8): IFI44, IFNA2, IFNGR2, IFNL2, IRF2, IRF5, LEPR, RPLP0

Column: 41538_2025_593_MOESM1_ESM.pdf-3-9
Genes (7): IFNA1, IFNA6, IL10RA, IL20RB, IRF7, ISG15, MPL

Column: 41538_2025_593_MOESM1_ESM.pdf-3-10
Genes (7): CSF3R, IFNA5, IFNA7, IFNB1, IL11RA, IL13RA1, IL6

Column: 41538_2025_593_MOESM1_ESM.pdf-3-11
Genes (7): CRLF2, IFI35, IFNA14, IFNLR1, IL10RB, IL21R, OAS1

Column: 41538_2025_593_MOESM1_ESM.pdf-3-12
Genes (7): EBI3, IFI27, IFI6, IFITM2, IFNA21, IL2RB, IL31RA
